Paper: PMC12475200 (part 2 of 3)
Gene lists read by software from the paper's tables and supplementary files (Rummagene). Names were converted to human gene symbols, whatever the organism studied; row order is not kept.

Column: 41467_2025_63339_MOESM5_ESM.xlsx-SD14-Gene
Genes (240): A2M, ABI3BP, ADAMTS16, ADAMTS5, ADAMTSL2, AEBP1, AGR2, ALDH1A3, ANGPTL2, ANO1, ANTXR1, AQP4, ARFGEF3, ASPN, AVPI1, BBS5, BGN, BHLHE22, BMP3, BOC, C16orf89, C1QTNF5, C1R, C1orf53, C3, CA12, CADPS2, CATSPERD, CCDC8, CCDC80, CCN4, CCN5, CD248, CDH5, CERCAM, CES1, CFAP210, CFAP43, CHRDL1, CILP, CIMAP3, CLEC14A, CLIC6, COL10A1, COL14A1, COL1A1, COL1A2, COL3A1, COL4A1, COL4A2, COL5A1, COL5A2, COL6A1, COL6A2, COL6A3, COL6A5, COL8A2, COMP, CPXM1, CRACDL, CTHRC1, CTSK, CXCL17, CYP1B1, CYP7B1, DCN, DENND5A, DIO2, DKK2, DKK3, DLG2, DPYSL3, DYDC1, DYDC2, EDIL3, EFNA1, EGFL6, EHD2, ELN, EPCAM, EPDR1, FAM13A, FAM180A, FAP, FBLIM1, FBLN1, FBLN2, FBLN5, FBN1, FHAD1, FIBIN, FKBP7, FKBP9, FLRT3, FMO1, FN1, FNDC1, FOLR1, FSTL1, FZD1, FZD7, FZD8, GASK1B, GATA6, GPC4, GPC6, GPR153, GPX8, GRPEL1, GXYLT2, HHIP, HMCN1, HSD17B14, HTRA3, IGFBP4, IL1R1, INHBA, IRX5, ISLR, ITGB6, ITGBL1, JCHAIN, KCND3, KCNK3, KLF5, LAMA4, LAMB1, LAMB2, LDLRAD1, LMO3, LOX, LRP1, LRRC15, LTBP2, LUM, MALL, MAOA, MDK, MEDAG, MEIS3, MFAP2, MGP, MGST1, MMP2, MMP7, MN1, MOXD1, MSC, MSR1, MUC5B, MXRA5, MXRA8, MYH6, NDNF, NFIX, NPAS2, NRK, OLFML2B, OLFML3, PALM, PCDH18, PDE1A, PDGFRA, PDPN, PDZRN3, PI15, PIEZO2, PIGR, PLAT, PLAU, PLEKHS1, PLS3, PLVAP, PODN, PON3, POSTN, PPIC, PRELP, PRR16, PRSS23, PTGIS, PTPRD, PTPRG, PXDN, RCAN2, RERG, RGS11, RGS22, RHOD, RNASE1, ROR2, ROS1, S100A16, SCGB3A1, SEMA3C, SERPINF1, SFRP2, SFRP4, SFTPA1, SFTPB, SFTPD, SGCD, SGIP1, SH3D19, SLC34A2, SLPI, SMARCA1, SNAI2, SOD3, SPON1, SRM, SRPX2, SSC5D, STEAP2, STK32A, SULF1, SUSD2, TACC2, TBX5, TCEAL7, TEKT2, TGFB3, THBS2, THY1, TIMP2, TIMP3, TLR3, TMEM119, TMEM190, TMEM39B, TMPRSS2, TNFSF13, TRIL, TSPAN6, TSPYL5, VGLL3, VLDLR, WIPF3, ZNF503, ZNF768

Column: 41467_2025_63339_MOESM5_ESM.xlsx-SD15-Gene
Genes (147): ACAT2, ACO1, ACP5, ADAMDEC1, ALAS1, ALOX15B, ANXA5, APOC2, APOE, ATP5MF, ATP6V0C, ATP6V1A, ATP6V1F, B2M, BCL2A1, BET1L, BRI3, CALU, CAPG, CCDC42, CEBPA, CES1, CHCHD10, CHI3L1, CHIT1, CINP, CLEC4E, CPM, CSF2RA, CSTB, CTSD, CTSK, CXCR3, CXCR6, CYP27A1, CYP2S1, DNAJC3, DNAJC5B, ECH1, ENPP2, ERP29, FABP3, FABP5, FAM20A, FBP1, FLVCR2, FUCA1, GM2A, GPNMB, GRINA, GRN, HAX1, HEXB, HSD11B1, HSD17B14, HTRA4, IGF2R, IL3RA, ISOC2, ITGAX, ITGB2, KRTCAP2, LCP1, LDHA, LIPG, LITAF, LSM12, LSM3, LYZ, MIEN1, MITF, MMP12, MMP14, MMP9, MNMIP1, MREG, MRPL33, MRPL45, MYL12B, NEK6, NPFFR1, NR1H3, NSDHL, PADI2, PFN1, PLA2G2D, PLA2G7, PLAU, PLXNA1, PPA1, PPARGC1B, PPIA, PPP1R10, PPT1, PRXL2A, PSMA4, PSMB5, PSMC2, PSMD7, PSME1, PTGDS, PTPMT1, RAB42, RAC2, RANBP1, RBPJ, RPL12, RPL38, RPN2, RRAGA, RTRAF, S100A11, SCAMP2, SCARB1, SCD, SDC4, SDHAF3, SERPINF1, SH3PXD2B, SIGLEC15, SLC15A3, SLC1A3, SLC28A3, SLC29A1, SLC29A3, SLC2A5, SLC31A2, SLC41A2, SNX10, SOD1, SQSTM1, SRXN1, STEAP3, SULT1C2, TCN2, TFRC, THG1L, THOC5, TIGAR, TMEM109, TNFAIP2, TNFSF15, TNS3, TRIM21, TXN, VIM, ZNF438

Column: 41467_2025_63339_MOESM5_ESM.xlsx-SD16-Gene
Genes (973): ABCA8, ABCA9, ABCB9, ABCD4, ABHD8, ACOXL, ACRV1, ACSM3, ACTL7A, ACTL8, ACVR2B, ADAM21, ADAM32, ADAM7, ADAMTS15, ADAMTS4, ADAMTS7, ADAMTSL3, ADAMTSL4, ADCY4, ADGRF4, ADH5, ADRA1A, ADRA1D, ADRA2C, AFG3L2, AIF1L, AKAP1, AKAP4, AKAP6, AKIRIN2, ALB, ALDH3B1, ALG1, ALKBH6, ALPG, ALPI, ALX1, AMBN, AMDHD1, AMER2, AMFR, AMOT, ANKRD1, ANKRD18B, ANKRD31, ANKRD46, ANKRD62, ANO7, APC2, APOL4, APOM, AQP10, AQP7, AREL1, ARHGAP11B, ARHGAP21, ARHGAP8, ARHGEF28, ARHGEF5, ARK2C, ARL2, ARMH4, ARSB, ARSJ, ART3, ART5, ASB10, ASCL4, ASH2L, ASRGL1, ASTN1, ASTN2, ATCAY, ATOSB, ATP10A, ATP10B, ATP7B, AZGP1, B3GAT2, B4GAT1, BBS4, BCL2L14, BEND3, BFSP2, BPIFB3, BRI3, BRINP2, BTBD8, BTBD9, BTNL8, C11orf65, C12orf60, C15orf40, C16orf96, C17orf100, C1QTNF9B, C1orf141, C1orf146, C1orf94, C22orf31, C22orf42, C2CD4A, C3orf52, C3orf80, C9orf152, CA5A, CABP2, CACNA1A, CACNA1D, CACNB1, CACNB2, CACNG8, CADPS, CALHM1, CAMK1, CAMK2B, CAMK2N2, CAPN7, CAPS2, CAPSL, CASKIN2, CASP14, CASR, CATSPER2, CATSPERB, CATSPERH, CBX8, CCDC117, CCDC166, CCDC185, CCDC191, CCDC74B, CCL16, CCL3L3, CCL7, CCNJL, CCRL2, CD101, CD177, CD2BP2, CD5L, CDC20, CDC20B, CDC25A, CDC27, CDCA2, CDCA5, CDH19, CDH8, CDHR1, CDKN2B, CEACAM20, CELF5, CES3, CFAP251, CFAP44, CFAP45, CFAP47, CFC1, CFHR5, CHD5, CHEK2, CHGB, CHN2, CHRNA10, CHRNA2, CHRNA7, CHRNB4, CHST14, CHST6, CHST7, CKMT1A, CLDN12, CLDN8, CLMN, CLOCK, CLP1, CLTCL1, CNGA2, CNGB3, CNNM2, CNP, CNTNAP5, COA7, COG7, COL6A6, COLGALT2, COXFA4L3, CPLX4, CPN1, CPNE4, CPNE6, CRADD, CREB3L4, CREG2, CRTAC1, CRYAA, CSPG4, CST11, CT47A7, CWH43, CXorf49, CYP2E1, CYP3A5, CYP4F2, CYSLTR1, CYYR1, DACT1, DBX2, DCC, DCLK2, DCTN1, DCXR, DDB2, DDHD2, DEFB106A, DEFB116, DEFB119, DEFB125, DEFB128, DEPDC4, DKK2, DKK3, DLG2, DLL4, DMBX1, DMRTA2, DNAAF10, DNAH5, DNAH8, DNAJB7, DNAJB9, DNAJC22, DNTTIP2, DOLK, DONSON, DRD3, DRP2, DTNB, DUX4, E2F7, EBPL, ECHDC3, EDIL3, EFCAB3, EGLN3, EHF, EIF4E1B, ELAC1, ELMOD3, ELOVL2, ELOVL3, EMC9, ENPEP, ENPP1, EPB42, EPHX1, EPS8L3, ERBB3, ERC2, ERCC6, ERI1, ESCO1, ETNK2, EVPLL, EVX2, EXD1, EXD2, EYS, F11, F2, F2R, FAM107A, FAM124A, FAM156B, FAM170B, FAM177A1, FAM181A, FAM241B, FAM32A, FAM53A, FANCI, FARP1, FAT2, FDXACB1, FEZ1, FGA, FGF4, FGF5, FKTN, FOLH1, FOXD4L5, FRAS1, FREM2, FRY, FSIP2, FUCA2, FXYD2, FXYD6, GABRP, GAL3ST3, GALNT5, GARIN1B, GARIN6, GBP4, GDA, GDF2, GDPD1, GEMIN7, GFAP, GFRA4, GJA3, GLB1L, GLI3, GLYATL1, GNA11, GNAL, GNAT3, GOLGA6A, GOLGA6L9, GOLGA8J, GOLGA8R, GPHN, GPR137, GPR139, GPR148, GPR179, GPR22, GPR27, GPX5, GPX6, GRB10, GRHL3, GRIK3, GRIN2C, GRK7, GYPE, H4C16, HADH, HAND2, HAP1, HAS2, HCRTR2, HDAC8, HEPN1, HEY1, HHLA1, HHLA2, HILPDA, HMBS, HNF4G, HNRNPCL1, HOOK1, HOXA4, HOXC5, HOXD3, HOXD8, HPD, HPS6, HPSE2, HSPB9, HTR1E, HTT, HYDIN, HYKK, IAPP, IDO2, IFNA7, IKZF4, IL10, IL13, IL15, IL17D, IL17F, IL17RC, IL22RA1, IL36G, IL40, IL5, IL7, ILDR1, INPP5J, INSYN1, INTS2, IPPK, IQCH, IRAG1, IREB2, IRS4, JAM2, JDP2, JHY, JPH2, KAT2A, KATNIP, KBTBD11, KBTBD13, KCNJ13, KCNJ6, KCNK3, KCNN3, KCNRG, KCNV1, KCTD16, KERA, KIAA0319, KIAA1210, KIAA1549, KIAA1958, KICS2, KIF13B, KIF18A, KIF24, KIF9, KLF18, KLF3, KLHL28, KLHL30, KLHL34, KLK8, KNCN, KRT14, KRT3, KRT6A, KRT76, KRT78, KRT8, KRT82, KRTAP10-5, LAMB3, LANCL2, LCE1E, LCE3E, LCE6A, LCMT2, LCNL1, LEAP2, LGALS7, LHX4, LIAT1, LILRA1, LIPI, LIPN, LMCD1, LMTK2, LONRF2, LOXHD1, LOXL3, LPCAT3, LRRC14B, LRRC23, LRRC37B, LRRC49, LRRC53, LRRC74A, LRRC9, LRRK1, LRTM3, LRTOMT, LYPD8, MACROD2, MAGEA8, MAGEE2, MAGI2, MANF, MAPK10, MARK2, MAST4, MC3R, MCM7, MDK, MED31, MEGF10, MEI1, MEIOSIN, MESP1, MESP2, METTL21C, METTL25, MGAT4C, MGST2, MIPOL1, MMP11, MOCS3, MOSMO, MPP3, MS4A13, MS4A4E, MSH4, MTMR11, MTNR1A, MUC22, MYBPC1, MYBPHL, MYCBPAP, MYH1, MYO1H, MYO7B, MYOCD, N4BP3, NAA30, NAALADL2, NBEAL1, NCBP3, NDST3, NDUFAF7, NECAB2, NETO2, NFRKB, NID2, NKPD1, NKX6-1, NKX6-3, NLRP2, NLRP5, NME9, NOVA2, NOX4, NPC1, NPHP1, NPHP4, NPIPA7, NPR3, NPVF, NQO2, NR0B1, NR1H4, NR6A1, NRARP, NRL, NRXN1, NSMCE1, NTN1, NTRK2, NTSR1, NUP188, NUP93, NWD1, NXF2B, OBP2B, OLIG1, ONECUT3, OPN1MW, OPRD1, OPRK1, OPTC, OR10C1, OR10G7, OR10G8, OR10G9, OR10H1, OR10H2, OR10H5, OR10K1, OR10Q1, OR12D3, OR13C2, OR13C5, OR13F1, OR13J1, OR14A16, OR14J1, OR1D5, OR2T1, OR2T27, OR2T29, OR4D5, OR4S1, OR51A4, OR51T1, OR52A5, OR5A2, OR5M8, OR6C6, OR6C74, OR6K3, OR7E24, OR9G4, OTOG, P2RY6, P3H2, P4HA2, PABPC1L2B, PABPN1L, PACRGL, PADI3, PALMD, PANK1, PAQR5, PAQR6, PARD6B, PASD1, PAX4, PAX7, PAX8, PAX9, PAXIP1, PBX4, PCDH9, PCDHA2, PCDHA4, PCDHA9, PCDHB3, PCDHB5, PCDHGA4, PCDHGB4, PCDHGB7, PCDHGC3, PCOLCE2, PDE1C, PDE6A, PDLIM4, PERP, PET100, PEX5L, PFKFB4, PGA3, PGAP4, PHF24, PHGDH, PHKG1, PHLPP2, PHOX2B, PIANP, PIGL, PIK3R2, PITX2, PIWIL3, PLA2G4D, PLAC9, PLAT, PLCD4, PLEKHB1, PLEKHG3, PLEKHH1, PLG, PLIN2, PLIN4, PLXNA2, PLXNB1, PMM2, PNLIPRP1, POTEB3, POU3F2, PPCDC, PPIAL4G, PPP1R21, PPP1R36, PPP1R3B, PPP2R2C, PRAM1, PRAMEF18, PRDM13, PRDM5, PRDM6, PRICKLE2, PRKAA2, PROX2, PRR23B, PRRT1, PRUNE2, PSEN2, PSMD10, PSMG4, PTCHD1, PTGDR, PTGDR2, PTRH2, PTRHD1, PTX3, PZP, QPRT, QRFPR, QSER1, RAB3B, RAD1, RAET1E, RAG1, RAPGEFL1, RAPH1, RASIP1, RBCK1, RBM4B, RBMS3, RBP2, RCE1, RDH12, RDX, REM2, RERG, RETNLB, RETSAT, RFC5, RFPL4A, RGMB, RGPD4, RGS17, RHCG, RHPN2, RIIAD1, RIMKLA, RIN2, RMI2, RNASE10, RNF121, RNF128, RNF212, RNPEP, RORC, RPAP2, RPH3A, RPL10L, RRP8, RSPO1, RSPO4, RTBDN, RUSC1, RXFP2, RXFP3, S100A14, S100Z, SAG, SAMD3, SAMD4A, SAPCD1, SARM1, SATB2, SCAMP5, SCD5, SCGB3A2, SCN10A, SCN11A, SCN1B, SCN2B, SCN8A, SCNN1A, SCRN3, SDF2L1, SEMA6A, SEMA6D, SEPHS1, SERF1A, SERPINA9, SERPIND1, SERTAD1, SESN2, SFR1, SFXN3, SGCA, SGCB, SGPL1, SH2D4A, SH2D5, SH3RF1, SH3TC2, SHC4, SI, SIAH1, SIGLEC8, SIKE1, SIRPB1, SIX1, SIX4, SIX5, SLC12A3, SLC14A1, SLC15A5, SLC16A10, SLC22A25, SLC23A1, SLC25A27, SLC25A4, SLC25A41, SLC27A5, SLC2A13, SLC2A2, SLC33A2, SLC35B2, SLC35F1, SLC35G6, SLC37A3, SLC38A7, SLC39A14, SLC3A2, SLC6A2, SLC7A14, SLC7A8, SLC9A4, SLCO1A2, SLFN13, SLITRK5, SMIM17, SNAI2, SNUPN, SOAT2, SOFU1, SOHLH2, SORD, SOX30, SOX6, SPACDR, SPATA24, SPATA31A5, SPATA31A7, SPDYE2, SPDYE5, SPEM2, SPIN4, SPINDOC, SPINK9, SPIRE2, SPMAP2L, SPMIP6, SPTLC3, SRRM4, SSTR1, ST3GAL4, STARD9, STK16, STK3, STMND1, STOML1, STRA8, STRC, SUN5, SVEP1, SWSAP1, SYCE2, SYT16, SYTL1, SYTL5, TAAR9, TACC2, TACR1, TAFA3, TAL1, TAS1R1, TAS1R3, TAS2R9, TBC1D32, TBKBP1, TBX3, TCAF2, TCERG1L, TCHH, TCP11X2, TDRD1, TDRD15, TDRD9, TEAD1, TEN1, TENT5A, TG, THUMPD3, TIGD3, TIGD6, TINAG, TK2, TLCD2, TLX3, TM4SF5, TMC7, TMCO2, TMCO5A, TMEM132A, TMEM132C, TMEM145, TMEM150A, TMEM161B, TMEM167A, TMEM179, TMEM186, TMEM202, TMEM212, TMEM213, TMEM218, TMEM231, TMEM255B, TMEM39B, TMEM79, TMEM92, TMPRSS11F, TMPRSS13, TMPRSS4, TNKS, TNNI3K, TOP3A, TP53I3, TP53RK, TRABD2B, TREM1, TRH, TRIL, TRIM17, TRIM2, TRIM51, TRIM6, TRIM61, TRIM7, TRMT9B, TRPM1, TRPM5, TSHB, TSHZ3, TSPAN12, TSPAN19, TSSK6, TTC23, TTLL12, TTLL2, TUBB8, TULP2, UBE2QL1, UBE4B, UBFD1, UBXN8, UCN3, UCP3, UGT2A3, ULBP2, UNC13A, USH2A, USP12, USP18, USP21, USP37, USP39, USP49, UTP23, UTS2B, VARS2, VCX3B, VEGFC, VENTX, VSX1, VWC2, WASF1, WASF3, WDR46, WEE1, WIPI1, WNT6, WRAP73, WSCD1, YJEFN3, YTHDF1, ZBTB39, ZBTB8B, ZFP37, ZFP69, ZNF19, ZNF200, ZNF322, ZNF396, ZNF420, ZNF44, ZNF440, ZNF525, ZNF527, ZNF57, ZNF579, ZNF597, ZNF624, ZNF707, ZNF735, ZNF768, ZNF836, ZNF85, ZNF99, ZNRF3, ZSCAN4, ZSWIM2

Column: 41467_2025_63339_MOESM5_ESM.xlsx-SD17-Gene
Genes (257): ABCA1, ACSL1, ADAM9, ADAP2, ADGRE2, AGTRAP, AHR, ALDH1A1, ALDH2, ANKRD22, ANXA1, ANXA2, ANXA5, APOC1, APOE, APOL1, APOL3, APOL6, ATOX1, ATP6V0C, ATP6V1B2, B2M, BCL2A1, BMAL2, BRI3, BST2, C1QA, C1QB, C1QC, C2, C3AR1, CALCOCO2, CALHM6, CASP1, CCL18, CCL19, CCP110, CD14, CD163, CD200R1, CD300A, CD59, CD63, CD68, CD86, CEBPB, CFB, CFH, CHMP2B, CHP1, CLEC10A, CLEC12A, CLEC7A, CLIC1, CLIC2, CMKLR1, CNTLN, COL6A1, CPED1, CPVL, CREG1, CSF1R, CTNNA1, CTSB, CTSC, CTSH, CTSL, CTSS, CTSZ, CXCL10, CXCL11, CXCL16, CXCL9, CYBB, CYFIP1, DBI, DCTN2, DMXL2, DNAJA1, DNASE2, DOCK4, DOCK5, DPYSL2, EFEMP1, EFHD2, EPB41L2, FCER1G, FCGR1A, FCGR3A, FCGRT, FCN1, FGL2, FKBP15, FMNL2, FNDC3B, FPR3, FTH1, FTL, GADD45B, GASK1B, GBP1, GBP3, GBP5, GCH1, GIMAP8, GLRX, GLUL, GNAI2, GNS, GOLIM4, H3-3B, HAVCR2, HCK, HEXB, HNMT, HSPA5, IDH1, IFI30, IFIT1, IFIT2, IFIT3, IFNGR2, IGSF6, IL13RA1, IL18, IL18BP, IQGAP1, IRAK3, ITGB2, ITPRIPL2, KCNJ10, KCNMA1, KCTD12, KDM1B, LACTB, LAMP1, LAP3, LCP1, LGALS3, LGALS9, LGMN, LILRB2, LILRB4, LPCAT2, MACROH2A1, MAFB, MCOLN2, ME1, MITF, MNDA, MPEG1, MRAS, MRC1, MS4A4A, MS4A6A, MS4A7, MYD88, MYOF, NAGA, NAGK, NEU1, NIBAN1, NINJ1, NKG7, NMI, NPC2, NPL, NR3C1, OLFML2B, OSBPL1A, PARP9, PDCD1LG2, PDIA3, PDIA6, PLAAT4, PLEK, PLEKHB2, PLEKHO2, PLTP, PPA1, PRCP, PRDX1, PRKACA, PRNP, PRR13, PSAP, PSMB4, PSME2, PTAFR, PXDC1, QKI, RAB39A, RALB, RAP2B, RASSF4, RBM47, RGL1, RHOQ, RHOU, RNF130, RNF135, RNF144B, RRAGD, S100A11, SAMHD1, SAMSN1, SAT1, SCARB2, SCPEP1, SDC3, SDHB, SERPINA1, SERPING1, SHTN1, SIGLEC7, SIRPA, SLAMF7, SLAMF8, SLC15A3, SLC30A1, SLC8A1, SNX10, SPI1, SPRED1, STAT1, STOM, TBC1D12, TCF7L2, TDO2, TFEC, TGM2, TIFAB, TLR2, TLR4, TLR8, TMEM176A, TMEM176B, TMEM37, TMEM86A, TMSB4X, TNFSF10, TNFSF13B, TPMT, TYROBP, UBC, UBD, UBE2L6, UNC5C, UPP1, VCAM1, VDAC1, VIM, WARS1, WDFY3, YBX1, ZEB2, ZNFX1

Column: 41467_2025_63339_MOESM5_ESM.xlsx-SD18-Gene
Genes (451): ABCA7, ABCB10, ABCF3, ABHD16A, ABI2, ABLIM3, ACO2, ACOX3, ACTR1A, ACVR2A, ADAMTS14, ADAMTS6, ADCY3, AFAP1L2, AGXT, AHCTF1, AICDA, AIFM3, AMACR, ANAPC11, ANLN, ANTXR2, AOX1, AP2S1, APEX2, APOBEC3A, APP, AQP11, ARMC3, ARPC5, ASB11, ASL, ASS1, ATG4A, ATXN10, BAD, BAG1, BCDIN3D, BIRC7, BNIP3L, BOC, BPI, BRCC3, C16orf89, C19orf33, C1QL1, C1QTNF9B, C1orf185, C1orf198, C2CD4C, C2orf66, C6orf62, C9orf43, CA1, CABS1, CAPZA2, CAPZB, CASP5, CBR1, CCDC102A, CCDC122, CCDC60, CCDC83, CCHCR1, CCND1, CCZ1, CD14, CD320, CD58, CDC123, CDC23, CDC42, CDK2AP1, CEP295NL, CEP41, CERS5, CFAP161, CFD, CFP, CGB5, CHD9, CHIC2, CHTF18, CIB1, CNNM4, CNTNAP3, COMTD1, COPRS, CPEB4, CPXM2, CRELD2, CRKL, CTNNA2, CYLC2, CYP24A1, DBNL, DCAF12, DDAH2, DEFA1, DEFA3, DENND5A, DENND6B, DHRS3, DHX40, DLGAP4, DLL1, DMBX1, DMC1, DNA2, DOK4, DPP7, EDDM3B, EGR4, EID2, ELF4, EMILIN2, ENGASE, ENTREP2, EPHA1, EPN2, EPOR, FARSA, FASN, FBXL6, FBXO21, FBXO9, FCGR3B, FCSK, FGF6, FGFRL1, FHL5, FKBP8, FLII, FLNA, FOXD1, FOXS1, FPR1, FRAT2, FREM1, FRMPD1, FSD1L, FUZ, GABARAPL2, GABRR2, GADD45B, GANAB, GCFC2, GCH1, GCM2, GJA9, GK, GLA, GMPPA, GNA15, GNAS, GNG11, GNG13, GNG8, GOLGA6L2, GPI, GPKOW, GPR63, GPR88, GRIK1, GRPEL1, GRXCR2, GSN, GSTM2, H2AC6, H2BC21, H4C4, H4C8, HAGHL, HBA2, HBG2, HCST, HDGFL1, HES4, HEY2, HIP1, HK1, HPDL, HRH2, HSH2D, HTRA2, ICAM5, IER5, IFI6, IFNA16, IFT140, IGF2BP2, IKBIP, IL11, IL4I1, INTS15, IPO11, IRAK2, ITGA2, ITGB5, ITGB7, JAM3, KCNK9, KCNQ4, KDM6B, KIF7, KRT78, LAMA5, LAMP5, LAPTM4B, LGALS1, LILRA5, LILRB3, LIMD1, LKAAEAR1, LPAR3, LRP1B, LRRC42, LRRC75A, LRRN4, LRRTM3, LTB4R2, LYN, MAGEB4, MAGI1, MAN2A2, MAP2, MAP2K2, MAPK11, MAPKAPK3, MARCO, MAST3, MBNL3, MED12L, MISO1, MKNK2, MLH3, MOB3C, MOCS1, MPO, MPP4, MRPL13, MRPL2, MRPL22, MRPL48, MRPS15, MT2A, MVK, MXD1, MYL1, MYO6, NAPA, NBPF6, NDUFAF1, NFIL3, NFKBIE, NFKBIL1, NLRP6, NOSIP, NPNT, NR2C2AP, NR3C2, NRXN1, NT5C3A, NTHL1, NUP62CL, NUTF2, OAT, OPN4, OR10J1, OR1G1, OR1L1, OR2AG2, OR2M2, OR51G2, OR52E5, OR5B2, OR5D18, OR5K4, OR5V1, OR6C3, OST4, OSTF1, OVOL2, PADI6, PAGE4, PAPSS1, PAPSS2, PCDHGA12, PCNP, PDK1, PDP1, PEX6, PGAP4, PGAP6, PHTF1, PIK3C2A, PIM3, PIRT, PKM, PLAAT1, PLD2, PLEKHM2, PLXNB2, POLR2L, POLRMT, POU5F1, PPBP, PPP1R14D, PRDM15, PRDX6, PRKAR1B, PRLHR, PROS1, PRTG, PSPH, PTPRN, PYCR2, R3HDM4, RAB24, RABL3, RACGAP1, RAD51C, RANBP17, RAPGEF2, RASA4, RASSF7, RBX1, RCBTB1, RERG, RERGL, REX1BD, RFK, RHAG, RHD, RIMS3, RMI1, RMND5A, RNF148, RNF150, ROGDI, RUNDC3A, S100A8, S100A9, SANBR, SCAI, SCAP, SCO2, SCRT2, SCYL2, SEC14L1, SELENBP1, SEMA7A, SERPINB1, SERPINB11, SERPINB6, SIDT2, SLC25A11, SLC25A30, SLC25A37, SLC35A2, SLC5A4, SLCO1A2, SLITRK2, SNAPIN, SNCB, SOCS4, SOX2, SPANXA1, SPANXN1, SPINK1, SPRY4, SQSTM1, SRD5A3, SRGN, SSR2, STAC, STK25, STRN4, STXBP2, SUGP1, SULT1C4, SUOX, SYTL4, TACC3, TACR3, TAF6, TAX1BP3, TBCK, TBPL1, TCFL5, TEF, TEP1, TGFB2, TIMP1, TMBIM6, TMEM140, TMEM191B, TMEM41A, TMEM50A, TMEM91, TMLHE, TNFRSF12A, TOLLIP, TOM1, TPM1, TRAF6, TRAM1, TRAM1L1, TRIM26, TRIM35, TRMT112, TSEN2, TSLIG3C, TSPAN17, TSPY4, TST, TUBAL3, TWSG1, UBE2O, UBE2Q2, UBFD1, UBL4A, UBL5, UBXN2B, UGGT1, UGT2A1, UQCR10, UQCR11, VAMP7, VCL, VEGFA, VLDLR, VPS41, VSIG1, VSIG2, VWA2, WNT10A, XPNPEP1, YIPF3, ZC3HAV1L, ZDHHC9, ZHX3, ZMYND12, ZNF215, ZNF395, ZNF560, ZNF671, ZNF774, ZNF782, ZNF784, ZP4

Column: 41467_2025_63339_MOESM5_ESM.xlsx-SD19-Gene
Genes (53): AMY1B, AQP5, ATP10D, BPIFB2, CBX4, CCL23, CCNA2, CCNB2, CNOT3, DEPDC1B, DLC1, E2F2, E2F8, ESPL1, H2BC14, H2BC18, HDLBP, HMCES, IGLL5, IRF5, JCHAIN, KIF2C, KIFC1, KMO, LPP, MAST2, MND1, MRPL9, MTERF3, MYBL1, MZB1, NAGLU, NDC80, PDIA4, PKP4, PPP1R1B, PRB1, PRR27, RAD51, RGS13, RRM2, S1PR2, SHCBP1, SLC4A8, SNTA1, SPSB4, STAM, TK1, TMEM89, TNFRSF17, TXNDC5, XBP1, ZSCAN31

Column: 41467_2025_63339_MOESM5_ESM.xlsx-SD20-Gene
Genes (844): AARSD1, ABHD3, ACAA1, ACAD10, ACAD9, ACADVL, ACOX1, ACSF3, ACTN4, ACTR3C, ACTR5, ADAM12, ADAT2, ADPRM, ADSL, ADSS2, ADTRP, AFAP1, AFF4, AGA, AK6, AKT3, AKTIP, ALG13, ALG8, ALYREF, AMPD3, ANAPC4, ANK3, ANKHD1, ANKRD12, ANKRD13D, ANKRD18A, ANKRD36B, ANKRD55, ANKS3, ANXA11, ANXA7, AP1G1, AP3M2, AP3S1, AP3S2, AP4B1, APH1B, APOL2, APP, APPL2, AQP3, ARAP2, ARF1, ARHGAP15, ARHGAP30, ARID2, ARL14EP, ARL3, ARMC1, ARRB2, ARRDC2, ARSG, ARSK, ASH2L, ASPM, ATG13, ATG16L1, ATG4B, ATP11B, ATP13A3, ATP2B4, ATP2C1, ATR, ATXN1, ATXN1L, AXIN2, B3GAT1, B4GALT1, BAG6, BAIAP3, BANP, BAZ2B, BBS1, BBS9, BCAS3, BCL2, BDH1, BIN3, BORCS8, BRCA1, BRMS1, BRWD3, BTBD1, BTBD6, BTLA, BUB3, C1RL, C22orf39, C2CD2, C9orf40, CABP4, CALD1, CALM3, CAMK4, CAP1, CAPN2, CARS1, CASC3, CASP7, CATSPER2, CCDC136, CCDC142, CCDC180, CCDC62, CCDC71, CCDC88B, CCN2, CCR5, CD4, CD46, CD53, CD55, CD82, CDC16, CDC23, CDC42SE2, CDK13, CDK14, CDK5RAP2, CDS2, CEACAM1, CENPF, CEP104, CEP135, CEP250, CEP70, CERT1, CFAP44, CHM, CHSY1, CIDEB, CLCN3, CLDN15, CLECL1, CLIP1, CLK3, CLN5, CLPP, CMTR2, CNOT1, CNOT12, COA1, COA5, COLGALT1, COPS2, COQ6, COX11, COX18, COX4I1, COX7B, CPSF4, CRELD1, CRLF3, CSNK1G2, CTR9, CUL7, CXorf65, CYP1B1, CYTH4, DCAF17, DCAKD, DCTN6, DCUN1D1, DDIT4, DDX3Y, DDX50, DEK, DENND4C, DEPDC5, DEPP1, DGCR2, DHRS13, DHX16, DHX32, DHX34, DIP2C, DLG1, DNAJC17, DNAJC4, DNHD1, DNMT1, DOCK9, DPY19L2, DTHD1, DYNC2LI1, EBLN2, ECE1, ECHDC2, EDNRB, EEA1, EEIG1, EFCAB13, EGLN1, EGLN2, EHBP1L1, EIF2A, EIF2B3, EIF2S2, EIF4E3, EIF4EBP2, ELL, EMC1, EMC8, ENO2, ENOSF1, EOMES, EPC1, EPG5, EPHA4, EPM2AIP1, ERAP2, ERH, ERMN, ETV6, EXOC6, EXT2, F2R, F3, FAM111A, FAM13A, FAM149B1, FAM161A, FAM193A, FAM199X, FAM219B, FAM24B, FAM89A, FAM91A1, FAR1, FAS, FBXL12, FBXL20, FBXL5, FBXO22, FBXO32, FCF1, FCHSD1, FCRL6, FGD3, FGFBP3, FILIP1L, FIS1, FLII, FLT4, FMNL1, FNDC3A, FNTA, FOXN3, FRAT1, FRS2, FTSJ1, FUS, G3BP1, GABPA, GABPB2, GATC, GCC2, GCDH, GCN1, GFM2, GFOD1, GGNBP2, GGPS1, GIMAP1, GIMAP7, GJB7, GLCCI1, GLOD4, GLYR1, GMCL1, GMNN, GNA12, GNPNAT1, GOLGA2, GOLGA3, GPD2, GPR160, GPT2, GRAP2, GSE1, GSKIP, GSTM2, GSTZ1, GTF3C5, GTF3C6, H1-0, HACL1, HAGH, HAUS3, HAUS6, HAUS7, HCFC1, HDAC4, HDAC6, HDAC8, HEATR5A, HELB, HELZ, HELZ2, HERC2, HEXA, HGS, HIBADH, HIBCH, HINFP, HMGN4, HOMER1, HOOK3, HSBP1L1, HSD17B12, HSPH1, HTT, IAH1, ICOS, ID2, IFRD1, IFT52, IFT80, IKBKG, IL10RA, IL12RB2, IL17RA, IL6R, IMMP2L, IMPACT, INF2, ING5, INIP, INO80B, INPP1, INTS6, IPO9, IQCB1, IRAK3, ISG20, ITGAE, ITGB3BP, ITPR2, IVNS1ABP, JADE2, JAZF1, KANSL3, KATNAL1, KATNBL1, KCMF1, KCTD17, KCTD18, KCTD7, KDM5A, KHDC4, KIF2A, KIF5C, KIFAP3, KLHL22, KLHL27, KMT2D, KNSTRN, KRI1, LAMTOR3, LARS2, LCMT1, LDAH, LDLRAD4, LDLRAP1, LEMD2, LEO1, LIFR, LMTK3, LRATD2, LRP10, LRRC28, LRRC37A3, LRRC8B, LSMEM1, LTBP3, LUC7L3, LUZP1, LY75, LY9, LYAR, LYRM2, M6PR, MAF1, MAGED2, MAGEE1, MAGEF1, MALT1, MAN1A2, MAN2A2, MANBA, MAP10, MAP2K2, MAP7, MAPK14, MAPK9, MARK3, MBOAT7, MBTPS1, MECP2, MED1, MED14, MED21, MED24, MERTK, METAP2, METTL2A, METTL4, MGAT1, MGST3, MIB1, MICAL2, MICOS10, MIS12, MKNK1, MNT, MORN1, MPHOSPH8, MPZL3, MR1, MRPL24, MRPL37, MRPL53, MRPL55, MRPS27, MRPS28, MTHFSD, MTMR6, MTX3, MVP, MXI1, MYB, MYO18A, N4BP2L2, NAA60, NAE1, NBEAL2, NDUFA12, NDUFAF6, NDUFB5, NDUFS7, NDUFV3, NEIL3, NELL2, NEU3, NEURL2, NEXN, NFX1, NFXL1, NHLRC3, NIFK, NIPAL3, NIPSNAP1, NISCH, NLRC5, NMT1, NONO, NOP2, NOP56, NOP58, NPEPL1, NPIPA8, NPRL3, NR3C2, NRF1, NSRP1, NSUN6, NT5C2, NT5DC1, NUB1, NUCB2, NUCKS1, NUDCD2, NUDT16, NUP214, NUP58, NUP93, OGFRL1, OR56B1, ORC3, ORMDL1, OXCT1, P2RX5, P4HTM, PACS1, PAG1, PAGR1, PALLD, PAM, PARPBP, PASK, PBX4, PCBD2, PCGF3, PCID2, PCSK7, PDCD10, PDE3B, PDE9A, PDXDC1, PDXK, PEAK1, PFKM, PGM1, PGRMC2, PGS1, PHF12, PHF14, PHF7, PIAS3, PIBF1, PIGA, PIP5K1C, PITHD1, PITPNC1, PKN2, PLAA, PLSCR1, PLXNA3, PLXND1, PNRC2, POLR2C, POLR2J2, POLR3D, POLR3G, POMGNT1, POU2F1, PPA2, PPAN, PPARA, PPCS, PPIL2, PPIP5K1, PRDM8, PRDX5, PRKX, PRPF40A, PRPF40B, PRR4, PRRC2B, PSMA3, PSMD11, PTP4A1, PUM3, PXYLP1, PYGO2, QRICH1, R3HCC1L, RAB11FIP4, RAB12, RAB37, RAB39B, RAB3GAP1, RAB5IF, RAB9B, RABEP1, RABL2A, RABL3, RALGAPA1, RALGPS1, RANBP10, RASA2, RBL2, RBM12, RBM23, RCSD1, RELCH, RERE, REXO1, REXO2, RFT1, RFWD3, RHOU, RINL, RIOK2, RIT1, RLIM, RNF13, RNF14, RNF34, RPA1, RPL9, RPRD1B, RPS18, RPS6KC1, RPS8, RPUSD3, RRAGB, RRP7A, RSAD1, RSL24D1, RUNX1, RWDD1, RYK, S100PBP, SAMD3, SAMD4B, SAMD8, SAMSN1, SATB1, SAXO4, SAXO6, SBF1, SCAMP1, SCCPDH, SCNM1, SDHA, SDR42E1, SEC22B, SECISBP2, SEMA3A, SERGEF, SERINC1, SERPINB9, SESN1, SET, SFT2D1, SFXN5, SGK3, SH3TC1, SIDT1, SIRT7, SLA, SLA2, SLAIN2, SLAMF1, SLC12A9, SLC25A45, SLC25A53, SLC25A6, SLC30A9, SLC33A1, SLC35E3, SLC4A1AP, SLC5A3, SLC7A1, SLC7A6OS, SLC8B1, SLC9A1, SLC9A9, SMAP2, SMARCD2, SMG5, SMG7, SMG9, SMIM19, SMURF2, SMYD2, SNAP47, SNTB1, SNX7, SP140L, SPG11, SPPL2A, SPRY1, SRSF2, ST3GAL1, STAT4, STK17A, STMP1, STRN3, STT3B, STX2, SUN1, SUN2, SUPT6H, SUPT7L, SUPV3L1, SYF2, SYNCRIP, SYNJ1, SYTL3, SZT2, TAB2, TADA3, TAF1B, TAF1D, TANGO6, TAPBP, TAS2R13, TAS2R20, TAS2R31, TASOR2, TATDN1, TATDN3, TBCD, TBK1, TBX18, TC2N, TCAIM, TCEAL3, TCEAL4, TCF25, TCF7, TCTN1, TCTN2, TERF1, TFB1M, TFPI, THAP7, THBS3, TIMM10, TIMM10B, TLE3, TLK2, TM9SF2, TMBIM6, TMEM117, TMEM128, TMEM167A, TMEM170A, TMEM186, TMEM33, TMEM39A, TMEM50A, TMEM65, TMEM86B, TMEM87B, TMUB1, TNFSF8, TNRC6B, TOLLIP, TOMM7, TOPBP1, TP53INP1, TRAPPC8, TRAT1, TRIM34, TRIM35, TRIM56, TRIM73, TRMT1, TRMT44, TSC1, TSC2, TSGA10, TSHR, TSR2, TTC21B, TTC31, TTC32, TTC39B, TTC39C, TVP23B, TXNIP, TXNRD1, U2AF1, UBA7, UBASH3B, UBE2D2, UBE2I, UBE2W, UBLCP1, UBR1, UGGT2, ULK1, UNC13D, UNK, UPF3B, UQCC1, USF2, USP14, USP40, USP51, USP53, USP7, USP9Y, UTY, UVRAG, UXS1, VIPR1, VMP1, VPS13B, VPS33B, VPS35L, VPS4A, VPS54, WARS2, WDFY2, WDR1, WDR20, WDR70, WDTC1, XAF1, XKR6, XPNPEP1, XPO1, XRN1, YJEFN3, YWHAQ, ZBED5, ZBED6, ZBTB16, ZBTB17, ZBTB25, ZBTB34, ZBTB35, ZBTB7A, ZC3H12C, ZC3H4, ZC3H8, ZCCHC17, ZCCHC8, ZDHHC3, ZDHHC6, ZEB1, ZFAND4, ZFP62, ZFX, ZHX2, ZMAT1, ZNF107, ZNF23, ZNF266, ZNF283, ZNF324B, ZNF404, ZNF429, ZNF43, ZNF443, ZNF532, ZNF561, ZNF580, ZNF589, ZNF595, ZNF599, ZNF605, ZNF655, ZNF708, ZNF776, ZNF83, ZNF862, ZNF91, ZNF93, ZSCAN20, ZSCAN32, ZZEF1, ZZZ3
